Paper: PMC7339012
Source: Rummagene, which extracts columns of genes from supplementary tables. Genes are given as human symbols even where the study used another organism, and not in the table's order.

Column: mmc2.xlsx-Cluster_1-Group_1; mmc2.xlsx-Cluster_2-Group_1; mmc2.xlsx-Cluster_3-Group_1; mmc2.xlsx-Cluster_3-Group_1_1
Genes (30): AFAP1 AFAP1L1 AFAP1L2 AP1B1 ASXL1 CD34 DNMT3A EPO EPOP EPOR GRB2 KIT KITLG KLF8 LPCAT2 MARK3 MTOR NOTCH2 NOTCH2NLA NOTCH2NLB NOTCH2NLC PDCD1 PDCD10 PDCD11 PDCD1LG2 PLCG1 PROM1 SH2B3 TET2 VEGFB

Column: mmc2.xlsx-Overall-Summary
Genes (27): AFAP1 AFAP1L1 AFAP1L2 AP1B1 ASXL1 CD34 DNMT3A EPO EPOR GRB2 KIT KITLG KLF8 LPCAT2 MARK3 MTOR NOTCH2 NOTCH2NLA NOTCH2NLB NOTCH2NLC PDCD1 PDCD1LG2 PLCG1 PROM1 SH2B3 TET2 VEGFB

Column: mmc6.xlsx-Responder-Genes
Genes (7): GAPDH MTOR NOTCH2 PROM1 RBP1 SH2B3 VEGFB

Column: mmc6.xlsx-Non-responder-Genes
Genes (8): CD34 GAPDH MTOR NOTCH2 PROM1 RBP1 SH2B3 VEGFB

Column: mmc6.xlsx-Cluster_1_res-Genes
Genes (7): ASXL1 DNMT3A NOTCH2 PROM1 RBP1 SH2B3 TET2

Column: mmc6.xlsx-Cluster_1_non-Genes
Genes (7): ASXL1 GAPDH MTOR NOTCH2 PDCD1 PROM1 VEGFB

Column: mmc6.xlsx-Cluster_2_res-Genes
Genes (10): ASXL2 DNMT3A GAPDH MTOR NOTCH2 PDCD1 PROM1 SH2B3 TET2 VEGFB

Column: mmc6.xlsx-Cluster_2_non-Genes
Genes (8): ASXL2 DNMT3A GAPDH MTOR NOTCH2 PDCD1 TET2 VEGFB

Column: mmc6.xlsx-Cluster_3_res-Genes
Genes (8): ASXL2 DNMT3A GAPDH MTOR NOTCH2 SH2B3 TET2 VEGFB

Column: mmc6.xlsx-Cluster_3_non-Genes
Genes (12): ASXL1 CD34 DNMT3A GAPDH MTOR NOTCH2 PDCD1 PROM1 RBP1 SH2B3 TET2 VEGFB

Column: mmc6.xlsx-Validation_set_res-Unnamed_9; mmc6.xlsx-Validation_set_non-Unnamed_9
Genes (10): AP1B1 GRB2 KLF8 LPCAT2 MARK3 MTOR NOTCH2 PLCG1 SH2B3 VEGFB

Column: mmc4.xlsx-darkorange_gene_list-ensembl_gene_id
Genes (730): AAK1 ABI1 ACAP2 ACIN1 ACTB ADAM17 ADCY7 ADD1 AFF4 AGO3 AHCYL1 AKAP10 AKAP11 AKAP13 ALDOA ANKIB1 ANXA11 AP1G1 AP1G2 AP2S1 APC APPBP2 AQR ARAP1 ARF5 ARFGEF1 ARFGEF2 ARHGAP27 ARHGAP45 ARHGDIA ARHGDIB ARHGEF6 ARID1A ARID4A ARPC1B ARPC3 ARPC4 ARPC5 ASCC2 ATF4 ATG14 ATG16L2 ATP11A ATP11B ATP1A1 ATP2B1 ATP5F1D ATP5F1E ATP5IF1 ATP5ME ATP5MF ATP5MG ATP5MJ ATP5PO ATP6AP1 ATP6V0C ATP6V0D1 ATP6V0E1 ATP6V1F ATXN1L BAZ1B BAZ2A BBLN BBX BCAP31 BCL7C BIRC2 BLOC1S1 BLVRB BMAL1 BMPR2 BOD1L1 BRI3 BRWD1 BSG BTF3 C19orf38 C19orf53 C6orf62 CALCOCO1 CALM3 CAPN2 CAPNS1 CAPRIN1 CAPZB CASP8 CBL CBX6 CCDC124 CCDC186 CCDC57 CCDC85B CCDC88C CD37 CD48 CD52 CD9 CDC26 CDC37 CDC42SE1 CDK6 CELF1 CELF2 CEP250 CFL1 CFLAR CFP CHCHD2 CHD1 CHML CHMP2A CHORDC1 CIB1 CITED4 CLEC7A CLINT1 CLTB CLTC CMTM2 CNOT1 CNOT10 CNOT6L CNPY3 COG3 COPS9 CORO1A CORO7 COTL1 COX4I1 COX5B COX6A1 COX7C COX8A COXFA4 CRAT CREBBP CRIP1 CRYBG1 CSF3R CSGALNACT2 CSNK1G1 CSRP1 CTSD CTSH CUX1 CYB5R4 CYBA CYBC1 CYLD CYRIB DBI DCTN1 DDX17 DEDD2 DENND11 DENND4B DESI2 DHTKD1 DHX15 DHX38 DHX9 DLGAP4 DMXL2 DNAJC11 DNM2 DOCK5 DPP7 DPP8 DROSHA DYNC1H1 DYNC1LI2 DYNLRB1 DYRK1A E2F3 EDF1 EEF1D EEF1G EFCAB14 EHD1 EIF1 EIF3G EIF3H EIF3L ELK4 ELOB ELOF1 ELOVL1 EMC3 EMP3 ENO1 EP300 EP400 EPC2 EPN1 ERVK3-1 ETAA1 ETFB ETHE1 ETNK1 EWSR1 EXOSC10 FAAP20 FAM168B FAM199X FAM32A FAM50A FAM91A1 FARP2 FAU FBL FERMT3 FIS1 FLNA FMNL1 FNBP1 FNBP4 FOXJ2 FOXN2 FOXN3 FTH1 FTL FUBP3 FUNDC2 FXYD5 FYRD1 GABARAP GADD45GIP1 GAK GAPDH GAPVD1 GCC2 GCHFR GFUS GMFG GNA13 GOLGA4 GOLGA8A GPX1 GPX4 GRIPAP1 GSTK1 GSTP1 H2AJ HACD2 HAPSTR1 HBA1 HBQ1 HCLS1 HCST HEBP2 HELZ HERC1 HINT1 HIPK2 HM13 HMGN2 HNRNPA2B1 HNRNPH1 HNRNPUL1 HSPA4L HSPA8 HYPK ICAM3 ICE1 IFI27L2 IGBP1 IL17RA IMPACT INPP5D IQSEC1 IREB2 ITCH ITGA4 ITGB2 ITPR1 ITPR2 JAML KIAA0040 KIF5B KLF6 KLHL20 KLHL24 KMT2B KMT2C KMT2D KPNA6 KRR1 KSR1 LAMTOR1 LAMTOR2 LAMTOR4 LARP1 LATS1 LCOR LCP2 LEMD3 LHPP LIMD2 LMAN2 LNPEP LONP2 LPGAT1 LRCH3 LRP1 LSM10 LSM7 LSP1 LTN1 LUC7L3 LY75 LY86 LYPLA2 MAF1 MAML1 MAML2 MAN1B1 MAN2A2 MAP2K2 MAP3K1 MAP3K11 MAP3K2 MAP3K7 MAPK1 MARCHF2 MARCKSL1 MAU2 MBD1 MCCC2 MDH2 MDM2 MEA1 MED1 MED13 MED13L MIF MKLN1 MLLT10 MLLT11 MRPL12 MRPL52 MRPL54 MTOR MUSTN1 MYL12B MYL6 MYO15B MYO9B NAA50 NACA NBEAL2 NCBP3 NCOA2 NCOA3 NDUFA1 NDUFA11 NDUFA13 NDUFB1 NDUFB11 NDUFB2 NDUFB7 NDUFB9 NDUFS3 NDUFS6 NDUFS7 NEDD8 NFE2 NFKBIZ NIPBL NOP10 NOP9 NOSIP NOTCH2 NR2C2 NRDC NSD1 NSMCE1 NUCB1 NUDT3 NUFIP2 NUP160 NUP58 NXF1 NXT1 OGT OSBPL11 OST4 OTUD4 OTUD5 P2RX7 PABPC1 PARP4 PARP8 PARVG PBRM1 PBX2 PCBP2 PCBP4 PCF11 PCNT PCNX3 PDPK1 PDS5A PDS5B PEAK1 PET100 PFDN5 PFN1 PGLS PHF2 PHF3 PHF8 PHYKPL PI4KA PIAS1 PICALM PIEZO1 PIK3CA PIK3R1 PIKFYVE PKM PKN1 PKN2 PLEKHA2 PLEKHM3 PLXND1 PMF1 PMVK PNPLA6 POLE POLR2J POR PPFIA1 PPIA PPIB PPP1CA PPTC7 PRADC1 PRDX1 PRDX5 PRELID1 PRPF40A PRPF8 PRR13 PRRC2C PSMB1 PSMB3 PSMB6 PSMB7 PSMC3 PSMD4 PSMD8 PTBP1 PTK2B PTMA PTPN11 PTPN6 PTPRC PTRHD1 PYCARD QSOX2 RAB11B RAB11FIP1 RAB1B RABAC1 RAD21 RAF1 RALGAPA2 RALY RANBP2 RANBP6 RASA2 RASGRP4 RAVER1 RB1 RBAK RBM26 RBM33 RBP7 RBX1 RCOR1 RERE RESF1 REX1BD RHOG RIPOR2 RNASEK RNASET2 RNF125 RNF169 RNF181 RNF44 RNGTT ROCK1 ROMO1 RP2 RPL10A RPL11 RPL12 RPL13 RPL13A RPL14 RPL17 RPL18 RPL18A RPL19 RPL21 RPL22 RPL23 RPL24 RPL27 RPL27A RPL28 RPL29 RPL30 RPL31 RPL32 RPL34 RPL35 RPL35A RPL36 RPL36A RPL36AL RPL37 RPL37A RPL38 RPL39 RPL4 RPL41 RPL7 RPL7A RPL8 RPLP1 RPLP2 RPS11 RPS12 RPS14 RPS15 RPS15A RPS16 RPS18 RPS19 RPS19BP1 RPS20 RPS21 RPS23 RPS24 RPS25 RPS27A RPS28 RPS29 RPS3 RPS3A RPS4X RPS5 RPS6 RPS6KA3 RPS6KB2 RPS8 RRAS RSF1 RTF2 RUNDC3A S100A4 S100A6 SACM1L SART1 SCAF11 SCAND1 SDHAF2 SEC22B SELENBP1 SELENOK SELENON SELENOW SELPLG SENP6 SERF2 SETD1B SETD6 SETX SF3B1 SF3B3 SF3B5 SGTA SH2B3 SH3BGRL3 SH3KBP1 SIK3 SIPA1 SKAP1 SKIC3 SLC12A6 SLC25A36 SLC25A6 SLC35D2 SLC38A1 SLC4A1 SLC5A3 SMAD3 SMARCD3 SMC3 SMCR8 SMG1 SNRNP200 SNRPD2 SNX30 SOD1 SON SPEN SPIN1 SPN SRCAP SRRM2 SSNA1 SSR2 SSR4 STAG2 STK11 STK35 STK38L STUB1 STX17 STXBP2 SUMO3 SUPT6H SURF2 SYNGR2 TAB3 TAF10 TAF8 TALDO1 TAOK1 TASOR2 TCERG1 TEP1 TGFBI TIMM8B TLE5 TLK2 TLR1 TMA7 TMED8 TMEM205 TMEM256 TMEM80 TMEM87B TMOD2 TMSB10 TMSB4X TNKS2 TOMM6 TOMM7 TOPBP1 TPI1 TPR TPT1 TRAF1 TRAPPC10 TRAPPC5 TRIM14 TRIM38 TRIM56 TRMT13 TSC22D1 TSC22D2 TSPO TSR3 TTBK2 TTC14 TUBB4B TULP4 TYROBP UBA52 UBA6 UBALD2 UBC UBE2M UBL5 UBQLN1 UBR4 UBR5 UGCG UNC119 UQCR10 UQCR11 UQCRB URM1 USF3 USO1 USP15 USP25 USP34 USP47 UTRN VAMP8 VPS13B VPS13D VPS36 VPS39 VPS4B VPS51 VTA1 WDFY4 WDR11 WDR70 WDR83OS WDTC1 WIPF1 WWC3 WWP2 XPO1 XPOT XYLT1 YJU2 YPEL2 YPEL3 YTHDC2 YWHAG ZBTB1 ZFP36 ZFP36L1 ZFP91 ZKSCAN8 ZMIZ1 ZNF106 ZNF511 ZNF587 ZNF621 ZNHIT1 ZSWIM6

Column: mmc4.xlsx-darkorange_gene_list-external_gene_name
Genes (733): AAK1 ABI1 ACAP2 ACIN1 ACTB ADAM17 ADCY7 ADD1 AFF4 AGO3 AHCYL1 AKAP10 AKAP11 AKAP13 ALDOA ANKIB1 ANXA11 AP1G1 AP1G2 AP2S1 APC APPBP2 AQR ARAP1 ARF5 ARFGEF1 ARFGEF2 ARHGAP27 ARHGDIA ARHGDIB ARHGEF6 ARID1A ARID4A ARPC1B ARPC3 ARPC4 ARPC5 ASCC2 ATF4 ATG14 ATG16L2 ATP11A ATP11B ATP1A1 ATP2B1 ATP5F1D ATP5F1E ATP5IF1 ATP5ME ATP5MF ATP5MG ATP5MJ ATP5PO ATP6AP1 ATP6V0C ATP6V0D1 ATP6V0E1 ATP6V1F ATXN1L BAZ1B BAZ2A BBLN BBX BCAP31 BCL7C BIRC2 BLOC1S1 BLVRB BMAL1 BMPR2 BOD1L1 BRI3 BRWD1 BSG BTF3 C19orf38 C19orf53 C6orf62 CALCOCO1 CALM3 CAPN2 CAPNS1 CAPRIN1 CAPZB CASP8 CBL CBX6 CCDC124 CCDC186 CCDC57 CCDC85B CCDC88C CD37 CD48 CD52 CD9 CDC26 CDC37 CDC42SE1 CDK6 CELF1 CELF2 CEP250 CFL1 CFLAR CFP CHCHD2 CHD1 CHML CHMP2A CHORDC1 CIB1 CITED4 CLEC7A CLINT1 CLTB CLTC CMTM2 CNOT1 CNOT10 CNOT6L CNPY3 COG3 COPS9 CORO1A CORO7 COTL1 COX4I1 COX5B COX6A1 COX7C COX8A COXFA4 CRAT CREBBP CRIP1 CRYBG1 CSF3R CSGALNACT2 CSNK1G1 CSRP1 CTSD CTSH CUX1 CYB5R4 CYBA CYBC1 CYLD CYRIB DBI DCTN1 DDX17 DEDD2 DENND11 DENND4B DESI2 DHTKD1 DHX15 DHX38 DHX9 DLGAP4 DMXL2 DNAJC11 DNM2 DOCK5 DPP7 DPP8 DROSHA DYNC1H1 DYNC1LI2 DYNLRB1 DYRK1A E2F3 EDF1 EEF1D EEF1G EFCAB14 EHD1 EIF1 EIF3G EIF3H EIF3L ELK4 ELOB ELOF1 ELOVL1 EMC3 EMP3 ENO1 EP300 EP400 EPC2 EPN1 ERVK3-1 ETAA1 ETFB ETHE1 ETNK1 EWSR1 EXOSC10 FAAP20 FAM168B FAM199X FAM32A FAM50A FAM91A1 FARP2 FAU FBL FERMT3 FIS1 FLNA FMNL1 FNBP1 FNBP4 FOXJ2 FOXN2 FOXN3 FTH1 FTL FUBP3 FUNDC2 FXYD5 FYRD1 GABARAP GADD45GIP1 GAK GAPDH GAPVD1 GCC2 GCHFR GFUS GMFG GNA13 GOLGA4 GOLGA8A GPX1 GPX4 GRIPAP1 GSTK1 GSTP1 H2AJ HACD2 HAPSTR1 HBA1 HBQ1 HCLS1 HCST HEBP2 HELZ HERC1 HINT1 HIPK2 HM13 HMGN2 HNRNPA2B1 HNRNPH1 HNRNPUL1 HSPA4L HSPA8 HYPK ICAM3 ICE1 IFI27L2 IGBP1 IL17RA IMPACT INPP5D IQSEC1 IREB2 ITCH ITGA4 ITGB2 ITPR1 ITPR2 JAML KIAA0040 KIF5B KLF6 KLHL20 KLHL24 KMT2B KMT2C KMT2D KPNA6 KRR1 KSR1 LAMTOR1 LAMTOR2 LAMTOR4 LARP1 LATS1 LCOR LCP2 LEMD3 LHPP LIMD2 LMAN2 LNPEP LONP2 LPGAT1 LRCH3 LRP1 LSM10 LSM7 LSP1 LTN1 LUC7L3 LY75 LY86 LYPLA2 MAF1 MAML1 MAML2 MAN1B1 MAN2A2 MAP2K2 MAP3K1 MAP3K11 MAP3K2 MAP3K7 MAPK1 MARCHF2 MARCKSL1 MAU2 MBD1 MCCC2 MDH2 MDM2 MEA1 MED1 MED13 MED13L MIF MKLN1 MLLT10 MLLT11 MRPL12 MRPL52 MRPL54 MTOR MUSTN1 MYL12B MYL6 MYO15B MYO9B NAA50 NACA NBEAL2 NCBP3 NCOA2 NCOA3 NDUFA1 NDUFA11 NDUFA13 NDUFB1 NDUFB11 NDUFB2 NDUFB7 NDUFB9 NDUFS3 NDUFS6 NDUFS7 NEDD8 NFE2 NFKBIZ NIPBL NOMO2 NOP10 NOP9 NOSIP NOTCH2 NR2C2 NRDC NSD1 NSMCE1 NUCB1 NUDT3 NUFIP2 NUP160 NUP58 NXF1 NXT1 OGT OSBPL11 OST4 OTUD4 OTUD5 P2RX7 PABPC1 PARP4 PARP8 PARVG PBRM1 PBX2 PCBP2 PCBP4 PCF11 PCNT PCNX3 PDPK1 PDS5A PDS5B PEAK1 PET100 PFDN5 PFN1 PHF2 PHF3 PHF8 PHYKPL PI4KA PIAS1 PICALM PIEZO1 PIK3CA PIK3R1 PIKFYVE PKM PKN1 PKN2 PLEKHA2 PLEKHM3 PLXND1 PMF1 PMVK PNPLA6 POLE POLR2J POR PPFIA1 PPIA PPIB PPP1CA PPTC7 PRADC1 PRDX1 PRDX5 PRELID1 PRPF40A PRPF8 PRR13 PRRC2B PRRC2C PSMB1 PSMB3 PSMB6 PSMB7 PSMC3 PSMD4 PSMD8 PTBP1 PTK2B PTMA PTPN11 PTPN6 PTPRC PTRHD1 PYCARD QSOX2 RAB11B RAB11FIP1 RAB1B RABAC1 RAD21 RAF1 RALGAPA2 RALY RANBP2 RANBP6 RASA2 RASGRP4 RAVER1 RB1 RBAK RBM26 RBM33 RBP7 RBX1 RCOR1 RERE RESF1 REX1BD RHOG RIPOR2 RNASEK RNASET2 RNF125 RNF169 RNF181 RNF44 RNGTT ROCK1 ROMO1 RP2 RPL10A RPL11 RPL12 RPL13 RPL13A RPL14 RPL17 RPL18 RPL18A RPL19 RPL21 RPL22 RPL23 RPL24 RPL27 RPL27A RPL28 RPL29 RPL30 RPL31 RPL32 RPL34 RPL35 RPL35A RPL36 RPL36A RPL36AL RPL37 RPL37A RPL38 RPL39 RPL4 RPL41 RPL7 RPL7A RPL8 RPLP1 RPLP2 RPS11 RPS12 RPS14 RPS15 RPS15A RPS16 RPS17 RPS18 RPS19 RPS19BP1 RPS20 RPS21 RPS23 RPS24 RPS25 RPS27A RPS28 RPS29 RPS3 RPS3A RPS4X RPS5 RPS6 RPS6KA3 RPS6KB2 RPS8 RPS9 RRAS RSF1 RTF2 RUNDC3A S100A4 S100A6 SACM1L SART1 SCAF11 SCAND1 SCNM1 SDHAF2 SEC22B SELENBP1 SELENOK SELENON SELENOW SELPLG SENP6 SERF2 SETD1B SETD6 SETX SF3B1 SF3B3 SF3B5 SGTA SH2B3 SH3BGRL3 SH3KBP1 SIK3 SIPA1 SKAP1 SKIC3 SLC12A6 SLC25A36 SLC25A6 SLC35D2 SLC38A1 SLC4A1 SLC5A3 SMAD3 SMARCD3 SMC3 SMCR8 SMG1 SNRNP200 SNRPD2 SNX30 SOD1 SON SPEN SPIN1 SPN SRCAP SRRM2 SSNA1 SSR2 SSR4 STAG2 STK11 STK35 STK38L STUB1 STX17 STXBP2 SUMO3 SUPT6H SURF2 SYNGR2 TAB3 TAF10 TAF8 TALDO1 TAOK1 TASOR2 TCERG1 TEP1 TGFBI TIMM8B TLE5 TLK2 TLR1 TMA7 TMED8 TMEM205 TMEM256 TMEM80 TMEM87B TMOD2 TMSB10 TMSB4X TNKS2 TOMM6 TOMM7 TOPBP1 TPI1 TPR TPT1 TRAF1 TRAPPC10 TRAPPC5 TRIM14 TRIM38 TRIM56 TRMT13 TSC22D1 TSC22D2 TSPO TSR3 TTBK2 TTC14 TUBB4B TULP4 TYROBP UBA52 UBA6 UBALD2 UBC UBE2M UBL5 UBQLN1 UBR4 UBR5 UGCG UNC119 UQCR10 UQCR11 UQCRB URM1 USF3 USO1 USP15 USP25 USP34 USP47 UTRN VAMP8 VPS13B VPS13D VPS36 VPS39 VPS4B VPS51 VTA1 WDFY4 WDR11 WDR70 WDR83OS WDTC1 WIPF1 WWC3 WWP2 XPO1 XPOT XYLT1 YJU2 YPEL2 YPEL3 YTHDC2 YWHAG ZBTB1 ZFP36 ZFP36L1 ZFP91 ZKSCAN8 ZMIZ1 ZNF106 ZNF511 ZNF587 ZNF621 ZNHIT1 ZSWIM6

Column: mmc5.xlsx-Tabelle1-Unnamed_3
Genes (229): ACTB ACTG1 ACTR2 ADAM8 AIP AKAP8L ANKRD13D ANXA11 AP5B1 APOBR AQP9 ARHGAP1 ARHGAP45 ARHGDIA ARHGDIB ASAH1 ATG16L2 ATG9A ATP2A3 ATRAID BAG1 BCAS4 BST2 BTG1 C5AR1 CALM1 CALM3 CAP1 CAPG CASP4 CCDC12 CCDC88B CD4 CD5 CD52 CD86 CDC42SE1 CDKN2D CDV3 CELF2 CGGBP1 CHI3L1 CNBP CNN2 CNPPD1 COTL1 COX4I1 CRIP1 CST3 CTSB CTSH CTSS CTSW CX3CR1 CYBA DDX17 DEF6 DGLUCY DLG2 DMTN DOK3 DUSP1 DUSP6 DYNLL1 EEIG1 EHBP1L1 EHD1 EIF4B EIF4G2 EPB41 FAM193B FAM78A FCGR3B FDFT1 FGD3 FMNL1 FNBP1 FOS FPR1 FRAT2 FUS FXYD5 G0S2 GAK GLB1 GLUL GMIP GNB2 GRB2 GRINA GSK3A GSPT1 GZMM H3-3B HBA2 HBB HDGF HFM1 HLA-A HLA-DMA HLA-DQB1 HLA-DRA HLA-DRB5 HMGA1 HMGB1 HNRNPM HNRNPUL1 HSD17B11 ICAM3 IFI35 IFITM1 IL16 INTS11 ISG15 ITGB2 KLF2 LAMP1 LCP1 LDHB LDLRAP1 LILRA2 LPAR2 LRP1 LSM4 LSP1 LYPLA2 LYZ MAF1 MAP1LC3B MAPK8IP3 MAPKAPK3 MAZ MBOAT7 MDH2 MGST2 MICAL2 MOB2 MRFAP1L1 MRPL52 MYADM MYG1 MYH9 MYO1G NCF2 NCF4 NFAM1 NLRC3 NPRL3 NUCB1 NUMA1 OPTN PCBD2 PGGHG PIEZO1 PIM1 PIP4K2A PITPNM1 PLBD1 PLCB2 PLXNB2 POLDIP2 POLR2A POLR2E PPP1R11 PRAM1 PRDX5 PRKCD PRRC2A PSMB4 PSME2 PTK2B PTPN6 PTPRJ RAB11B RASGRP2 RNF166 RPL14 RPS11 RPS9 SAR1A SCRN2 SDHB SEPTIN9 SF1 SFSWAP SHARPIN SIPA1 SIRPA SLC11A1 SLC15A3 SLC25A37 SLC2A3 SLC44A2 SLC66A2 SP110 SRGN SRP14 SRRM2 SRSF2 SRSF4 ST6GALNAC4 STAT6 STING1 STMN3 SULF2 TBC1D10C TBXAS1 TCIRG1 TLN1 TMC8 TMEM140 TMSB10 TRABD TRIM58 TSEN34 TUBB1 U2AF2 UBALD1 UBXN11 ULK1 VAMP2 VPS26B WDR13 WDR26 WDR82 WIPF1 XKR8 YBX3 ZDHHC12

Column: mmc5.xlsx-Tabelle1-Unnamed_8
Genes (413): AAMP ABCA2 ABCD4 ABLIM1 ACLY ACSL1 ACSS1 ACTB ACTG1 ACTR2 ADAM8 ADAR AGTRAP AIP AK1 AKAP8L ALKBH5 ALOX5 ANKRD13D ANKRD30BL ANTXR2 AOAH AP5B1 APOBR AQP9 ARHGAP1 ARHGAP45 ARHGAP9 ARHGDIA ARHGDIB ASAH1 ATG16L2 ATG9A ATP11A ATP2A3 ATXN2L B2M BAG1 BCAS4 BCL6 BIN2 BLCAP BRD2 BRMS1 BST2 C11orf21 C11orf68 C5AR1 CALM1 CALM3 CANX CAP1 CAPN10 CAPN2 CAPNS1 CARHSP1 CASP4 CCDC12 CCDC88B CCDC88C CCND3 CCSER1 CD151 CD1D CD4 CD5 CD55 CD68 CD82 CD86 CD96 CDC42SE1 CDKN1A CDKN2D CFL1 CGGBP1 CHCHD2 CHD2 CLASRP CLCN7 CLTB CNBP CNDP2 CNOT3 CNPPD1 COASY COQ4 COTL1 COX4I1 CPPED1 CREG1 CRELD1 CRIP1 CRTAP CST3 CTSB CTSH CTSS CTSW CTSZ CX3CR1 CXCL16 CYTH4 DCAF8 DDOST DDX17 DDX41 DEF6 DGLUCY DLG2 DMTN DOCK8 DOK3 DPEP2 DPP7 DUSP1 DUSP6 DYNLL1 EDEM1 EEF2 EEIG1 EHBP1L1 EHD1 EIF4B EIF4EBP2 EIF4G2 EIF5 EPB41 EXOSC10 FAAP20 FAM110A FAM193B FBP1 FCGR3B FCHO1 FGD3 FGFBP2 FHL3 FMNL1 FNBP1 FRAT2 FTH1 FXYD5 FYB1 GAA GABARAPL1 GAK GLB1 GNB2 GOLGA3 GPR108 GRB2 GRHPR GRINA GRK2 GSK3A GSPT1 GUCD1 GUK1 GZMM H3-3B HBA2 HBB HCLS1 HDAC7 HDGF HECTD3 HEXA HEXB HLA-A HLA-B HLA-C HLA-DMA HLA-DQB1 HLA-DRA HLA-DRB1 HLA-F HMGA1 HMGB1 HNRNPA3 HNRNPM HNRNPUL1 HS1BP3 HSD17B11 HSH2D HSPA1A HUWE1 ICAM3 IER3 IFFO1 IFI16 IFI35 IFITM1 IFITM3 IL16 IL17RA IL6ST ILF3 IMP3 INO80 INTS11 IQGAP1 IQSEC1 ISCU ISG15 ITGB2 JAML JUND KAT8 KDELR2 KDM3B KHSRP KIAA0513 KLF2 KPNB1 LAMP1 LBR LDHB LDLRAP1 LILRA2 LPAR2 LPCAT1 LRCH4 LRP1 LSM4 LY6E LYPLA2 LYPLAL1 LYZ MAF1 MAP1LC3B MAPK8IP3 MAPKAPK3 MARCHF2 MARK2 MAZ MBD1 MBD3 MBOAT7 MCL1 MDH2 MEGF9 MGST2 MICAL2 MMP9 MPG MRFAP1L1 MRPL52 MXI1 MYG1 MYH9 MYL12B NASP NAXE NCF2 NCF4 NCK2 NFAM1 NFKB2 NINJ1 NLRC5 NPRL3 NUCB1 NUDCD3 NUMA1 OGA OPTN ORMDL3 OXA1L PARVG PCBD2 PCMTD1 PDIA3 PEX16 PGGHG PHKG2 PID1 PIEZO1 PIGT PIM1 PIM3 PIP4K2A PITPNM1 PKN1 PLBD1 PLEK PLXNB2 PNRC1 POLDIP2 POLR2A POLR2E POLR2L PPP1R11 PPT1 PRAM1 PRDX5 PREB PREX1 PRKCD PRMT2IP PRRC2A PSD4 PSMA7 PSMB3 PSMD13 PSMD9 PSME2 PTPA PTPN6 PTPRJ RAB11B RAB29 RAB37 RABL6 RASGRP2 RASSF5 RERE RETREG2 RHBDD2 RIPOR2 RLIM RNASE6 RNF166 RNF175 RNF187 RNPEP RPL14 RPN2 RPS11 RPS6KA1 RXRA S100A4 SCAF1 SCO2 SCRIB SDF4 SDR39U1 SEPTIN9 SERPINA1 SF3A3 SFSWAP SHARPIN SIPA1 SIRPA SIRT7 SLAMF6 SLC11A1 SLC15A3 SLC16A3 SLC25A37 SLC27A4 SLC44A2 SLC48A1 SLC66A2 SLC7A7 SMAP2 SNRNP70 SNRPD3 SNX2 SOD2 SP100 SPI1 SRGN SRP14 SRRM2 SS18 ST6GALNAC4 STING1 STK16 STK24 STK4 STMN3 SULF2 TBC1D10C TBCC TBCD TCIRG1 TFEB TLE3 TLN1 TMC8 TMPO TMSB10 TNFSF10 TOB1 TRABD TRIM58 TSPAN14 TTC7A TXNRD1 U2AF2 UBA2 UBAC1 UBALD1 UBAP1 UBC UBXN11 ULK1 UQCRFS1 USP22 VAMP1 VAMP3 VHL VNN2 VPS35 WDR13 WDR26 WDR82 WIPF1 XKR8 YBX3 YIPF1 ZDHHC12

Column: mmc5.xlsx-Tabelle1-Unique_Genes_Responder
Genes (47): ADAM8 ANXA11 ATRAID BTG1 CAPG CD27 CD52 CDV3 CELF2 CHI3L1 CIDEB CNN2 CYBA FAM78A FDFT1 FOS FPR1 FUS FXYD5 G0S2 GLUL GMIP HLA-DRB5 LCP1 LSP1 MOB2 MYADM MYO1G NLRC3 PGS1 PSMB4 PTK2B SAR1A SCRN2 SDHB SF1 SLC2A3 SP110 SRSF2 SRSF4 STAT6 TBXAS1 TMEM140 TSEN34 TUBB1 VAMP2 VPS26B

Column: mmc5.xlsx-Tabelle1-Unique_genes_Non-responder
Genes (219): AAMP ABCA2 ABLIM1 ACLY ACSL1 ACSS1 ADAR AGTRAP AK1 ALKBH5 ANTXR2 AOAH ARHGAP9 ATP11A ATXN2L BIN2 BLCAP BRD2 BRMS1 C11orf21 C11orf68 CANX CAPN10 CAPNS1 CARHSP1 CCDC88C CCND3 CD151 CD1D CD27 CD68 CD82 CD96 CDK11A CDKN1A CFL1 CHCHD2 CHD2 CLASRP CLCN7 CLTB CNDP2 CNOT3 COASY COQ4 CPPED1 CREG1 CRELD1 CRTAP CTSZ CXCL16 CYTH4 DCAF8 DDOST DDX39B DDX41 DOCK8 DPEP2 DPP7 EDEM1 EEF2 EIF4EBP2 EIF5 ERCC5 EXOSC10 FAAP20 FAM110A FBP1 FCHO1 FGFBP2 FHL3 FYB1 GAA GABARAPL1 GPR108 GRHPR GRK2 GUCD1 HCLS1 HDAC7 HECTD3 HEXA HEXB HLA-B HLA-C HLA-DRB1 HNRNPA3 HS1BP3 HSH2D HSPA1A HUWE1 IER3 IFFO1 IFI16 IFITM3 IL17RA ILF3 IMP3 INO80 IQGAP1 IQSEC1 ISCU JAML JUND KAT8 KDM3B KHSRP KIAA0513 KPNB1 LBR LPCAT1 LRCH4 LY6E LYPLAL1 MARCHF2 MARK2 MBD1 MBD3 MCL1 MEGF9 MMP9 MTFR1L MXI1 MYL12B NASP NAXE NCK2 NDUFC2 NFKB2 NINJ1 NLRC5 OGA ORMDL3 OXA1L PCMTD1 PDIA3 PEX16 PIGT PIM3 PINK1 PKN1 PLEK PLSCR3 PLSCR4 PNRC1 POLR2L PPT1 PREB PREX1 PRMT2IP PSD4 PSMA7 PSMB3 PSMD13 PSMD9 PTPA RAB29 RAB37 RABL6 RASSF5 RBM38 RERE RETREG2 RHBDD2 RIPOR2 RLIM RNASE6 RNASEK RNF175 RNF187 RNPEP RPN2 RPS6KA1 RXRA S100A4 SCAF1 SCO2 SCRIB SDF4 SEC22B SERPINA1 SF3A3 SIRT7 SLAMF6 SLC16A3 SLC25A37 SLC48A1 SLC7A7 SMAP2 SNRPD3 SNX2 SOD2 SP100 SS18 STK16 STK24 STK4 STX16 TBCC TBCD TFEB TLE3 TMPO TNFSF10 TOB1 TSPAN14 TTC7A UBA2 UBAC1 UBAP1 UBC UQCRFS1 USP22 VAMP1 VAMP3 VHL VNN2 VPS35 YIPF1

Column: mmc1.xlsx-DESeq2_resSigApe_full-ens_gene
Genes (122): ABCG1 ABR ADGRG1 ALKBH5 ANKHD1 ANO9 ARHGEF40 ARMC8 ASAH1 ATG5 ATPAF2 BLTP2 BRD2 C10orf105 CALU CCDC117 CCNY CCP110 CD274 CD36 CD44 CD59 CD81 CDK14 CENPT CLEC7A CLIP2 COQ9 CTSD CTU2 DCTD DCTN1 DHPS DIS3L2 DOCK5 DOK1 DYRK1B ECPAS EFHC1 EIF3B EIF4A1 EIF6 ERBIN FBXO34 FOXP3 GCC2 GCLC GLT8D1 GON4L GUK1 HGS HLA-F HNRNPH3 HNRNPUL1 IER3 INO80C KAT6A KIAA0040 KLC1 KLC2 LILRA1 LILRA2 LILRB1 LITAF LOC124903372 LPCAT2 MAP3K6 MATK MCRS1 MDM4 MOB3C NAP1L4 NCAPD3 NCOR2 NFYC NOL8 NOXRED1 NPHP4 NPIPB5 NSMCE2 NUCB1 OPA1 OSBPL5 P2RX7 PCBP4 PNPLA6 POGZ POLR1D POLR2F PRMT5 PRPSAP2 PSIP1 PSMC6 RAB43 RABGAP1L RABL6 RBCK1 RCAN3 RICTOR RIPOR2 ROBO3 RSL1D1 SEPTIN6 SERGEF SETDB2 SIGLEC10 SMARCD2 SMURF1 SNX5 SPIDR TACC3 TCHP TESPA1 TEX2 TFRC TNRC6C TPRA1 TTLL4 VPS50 WDR73 ZNF322 ZNF83

Column: mmc1.xlsx-DESeq2_resSigApe_full-ext_gene
Genes (137): ABCG1 ABR ADGRG1 ALKBH5 ANKHD1 ANO9 ARHGEF40 ARMC8 ASAH1 ATG5 ATPAF2 BLTP2 BRD2 C10orf105 CALU CCDC117 CCNY CCP110 CD274 CD36 CD44 CD59 CD81 CDK14 CENPT CES1 CLEC7A CLIP2 COQ9 CTSD CTU2 DCTD DCTN1 DHPS DIS3L2 DOCK5 DOK1 DYRK1B ECPAS EFHC1 EIF3B EIF4A1 EIF6 ERBIN FBXO34 FOXP3 GCC2 GCLC GLT8D1 GON4L GPI GUK1 HGS HLA-B HLA-C HLA-DMA HLA-DPB1 HLA-DQA1 HLA-DQB1 HLA-F HNRNPH3 HNRNPUL1 IER3 INO80C IRF7 KANSL1 KAT6A KIAA0040 KLC1 KLC2 LAIR1 LILRA1 LILRA2 LILRB1 LITAF LPCAT2 LRRC37A MAP3K6 MATK MATR3 MCRS1 MDM4 MOB3C NAP1L4 NCAPD3 NCOR2 NFYC NOL8 NOMO2 NOXRED1 NPHP4 NPIPB5 NSMCE2 NUCB1 OPA1 OSBPL5 P2RX7 PCBP4 PNPLA6 POGZ POLR1D POLR2F PRMT5 PRPSAP2 PSIP1 PSMC6 RAB43 RABGAP1L RABL6 RBCK1 RCAN3 RICTOR RIPOR2 ROBO3 RPS9 RSL1D1 SERGEF SETDB2 SIGLEC10 SMARCD2 SMURF1 SNX5 SPIDR TACC3 TAP1 TCHP TESPA1 TEX2 TFRC TNRC6C TPRA1 TRIM26 TTLL4 VPS50 WDR73 ZNF322 ZNF83

Column: mmc3.xlsx-Tabelle1-Genes
Genes (23): AFAP1 AFAP1L2 AP1B1 ASXL1 ATXN1 ATXN1L CD34 DNMT3A EPOR GRB2 KIT KLF8 LPCAT2 MARK3 MTOR NOTCH2 NOTCH2NLA NOTCH2NLB NOTCH2NLC PDCD1 PLCG1 TET2 VEGFB
